Paper: PMC10423750 (part 3 of 5)
Source: Rummagene, which extracts columns of genes from supplementary tables. Genes are given as human symbols even where the study used another organism, and not in the table's order.

Column: NIHMS1878882-supplement-9.xlsx-Sheet1-Unnamed_1
Caption: I cells (n = 457), and macrophages (n = 415) (Figures 1D and S3A; **Table S4**)
Genes (2267): ZDHHC9, AMPH, HHIPL1, ABTB1, VAV2, CCDC7, PHYKPL, DDAH1, FBXO16, LMAN2, ITGBL1, FAM117B, EMC7, FBLN5, HELB, TRPA1, FGD4, CLEC14A, PSMA6, MID1, C1QTNF1, SYTL2, NMRAL1, GLI2, STIM2, MFSD6, SLC43A2, TNFRSF11A, SESTD1, GSR, ZFP3, FKBP5, GANC, SEC13, CD28, FLVCR2, NSFL1C, LOXL2, KYNU, ZNF551, P2RY8, PDE7A, SLC25A29, JAK1, OPCML, STK39, CHST7, TACC1, LAMP1, TMEM223, CCDC6, HYAL2, ENTPD7, ADD1, NR2C2, PRSS48, DDX10, SYT17, ARVCF, COG6, SETBP1, USP3, SORBS3, RHBDD1, PRRX1, SH3PXD2A, TRIM27, MSN, TMEM65, ARID3A, NIPA1, PTPRJ, WDR83, PPP2R2B, ARHGAP44, COL4A5, SPDYE1, EPHA6, SPATC1, AKR1C1, GRM8, SESN3, CLN8, ACAD11, HLA-DQA1, MYO1B, TMTC1, QTMAN, GLCCI1, SLC11A1, CHCHD6, INTS2, RAB23, ALOX5, ACSM3, TBX3, SERINC5, IFT140, INTS6L, CYBRD1, SNTG2, LTAP1, NAV2, SPTBN4, LINC02798, TMEM248, PARP9, CCBE1, TRAF3, COL3A1, SGCB, HSD11B1, EMP2, GTF2F2, CDIP1, SIRPA, SULF2, TRIM22, IFT43, RELCH, PRDM5, ANKRD50, NBDY, SLC1A7, MAP3K7CL, GINS3, MBOAT7, ADGRB3, FOXO3, LRRC27, ABHD6, MICAL2, CEP43, A4GALT, NHLRC3, P3H2, PAMR1, MAP3K7, CATSPERB, TPRG1, HOGA1, COX17, STXBP4, NFYB, JARID2, NID1, MAN1C1, AIFM2, PDGFRB, PTPRN2, ZNF518A, HIBCH, ABCA9, ADAMTS3, TRAF3IP2, MYH10, HSPA5, CAV1, ARHGAP26, FAH, MMP24, PELI1, SNX30, TBC1D2, KLHL31, NCOA6, CENPP, AEBP1, CYBB, NPC1, KDM6B, KLF6, ERG, XPO7, KCND3, LDHAL6A, PCM1, LPAR1, GABBR2, ITGA1, PLAUR, SFMBT2, SCCPDH, SUSD4, ZNF331, TTLL7, DLGAP1, SGK1, ANTXR2, EMCN, DPYSL3, EIF2S2, BIN2, CFAP97, ST6GALNAC3, SRM, PACS1, PKHD1L1, GATA2, HPCAL1, LIPA, SPNS2, SUGCT, ABCA6, NBPF12, IQSEC3, RECQL, SCART1, NDE1, TRA2B, GRID1, ZNF423, SURF4, SH3D19, KIAA0513, IL15RA, GDPD5, FZR1, HLTF, NUBPL, EHBP1L1, AZGP1, PLIN5, PATZ1, COPS8, CRLF1, STEAP4, PDGFRA, MTSS2, PCNX1, CDRT4, DOP1A, TENM3, RER1, KANTR, OLFM3, NOCT, VPS35L, SLC6A6, XPNPEP1, PLCZ1, ZNF251, ZC2HC1A, GIMAP7, SSC5D, ZDHHC14, PGCKA1, EYS, DNAJC10, INKA2, ELANE, FAT1, DDHD1, MICAL3, HERC1, TBC1D32, TMEM132C, ATF7IP2, SLC43A1, OPHN1, QSOX1, CTPS2, SLC23A2, NISCH, SARM1, WLS, RAI14, LDB2, IFI30, AQP7B, MUC6, CLTA, COPS4, TMEM273, DZIP1L, ZHX3, TMEM184B, MACROH2A2, ATL3, SLC22A4, OGFRL1, NUCB2, SMAD9, RASA1, ALG1, CNIH3, PSEN1, BRIX1, GALNT15, GFRA1, XAF1, ITPKC, CNTNAP1, MGMT, ZCCHC14, ARHGEF26, CFLAR, CYBA, PRKCE, NFKBIZ, TALDO1, CAMKMT, CORO1C, ELP1, TERF2IP, CHPT1, LIMA1, DOK5, NEK11, WTIP, RAMP3, SPSB1, ZNF273, MAVS, ABHD3, GRB2, TRANK1, SH3BP4, MGST1, SIGLEC9, AKR1A1, GPSM2, SERPINF2, GPR17, SLC5A9, SUN2, SEMA5B, DAB2IP, OMG, GATM, PIK3IP1, SEPTIN9, TRPM3, MAP2K1, SOX5, NHS, CSAD, IFNGR1, WDR12, TCIRG1, SGMS2, CLIP2, PLEKHH2, CTTNBP2NL, FNBP1L, GSE1, RPA3, ITGAL, GDAP1, G6PD, DNAH1, NDST1, TM2D1, TIE1, IGF2R, CCNC, ABCG2, RBL2, COL23A1, NLRP1, NAGK, ARHGEF10L, PLA2G6, BICD1, HDAC9, CHURC1, PIK3C2A, PSMA1, DHRS7, DISC1, APLF, SREBF2, DHRS3, CLN5, SPATS2, TTC3, ANGPTL2, RNF152, FAM227B, MINDY3, EXOC7, SNRNP35, RASA3, SEPTIN11, EP400, POC1B, TEX10, STXBP6, TCEA3, NRXN3, LAMA2, RTTN, TRIO, ZDHHC5, SHROOM3, DDX3Y, SLC36A4, CAST, GNL3, RASGRF2, SCN9A, PLA2G2A, ITGA8, SLC16A9, STAT6, POLR1G, ATM, AFDN, SH2D4A, B4GALT5, RNF130, OSBPL2, KIAA1755, MAP6, IRS2, C1S, OS9, NTM, PBX1, TIMP1, TRIM45, ZNF704, PPP3CC, DRAM1, CNEP1R1, HSD17B11, CABLES1, CTDSPL, LSP1, PRKD2, KIF13B, PTRH2, LHFPL2, PCNT, PLIN2, MTREX, PRKAA1, PTPN21, SLC25A13, USP45, IQSEC1, CYRIB, CEP85L, PIK3R6, FKBP1A, HACD3, PDS5B, HIVEP2, WWC2, ENY2, PRELID2, IMPA2, FOXO1, TRIM66, FCGR3A, DENND4C, OSBPL11, HIF3A, SEC61A1, NMT2, FAM217A, RAD51B, RABEP2, SND1, EPHB1, FBXL14, FGF10, TWIST2, DNAAF5, RNF115, ZNF710, PAPSS1, MX1, PURG, ZNF7, CYS1, RESF1, NADK, PDZD2, SCLT1, SLC1A3, STAB2, AKAP11, BCL2L14, DDX60, TIMP4, OSBPL9, DENND3, NECAB1, WDR6, ARHGAP28, TMOD3, PHF10, SLCO4A1, TTC38, PTPRF, AFF1, RASSF8, HNRNPC, CHN1, LSM8, BTN3A1, SH3YL1, SDHD, TBL1X, KLHL2, DIO2, AOAH, WWOX, MPRIP, SULF1, C5orf15, CYRIA, LRP5, F8, CCNG2, DPYD, LRRC1, BCLAF3, EVL, STAT4, ADGRF5, CNTN4, NRP1, SERTAD4, LARP4B, SLC25A45, DNMBP, MRTFB, MAP4K4, RPN1, KMT2A, DESI1, MED8, DDR2, EPB41L4A, SMAD6, NHEJ1, ZSCAN31, NCOR2, EEIG2, HLA-DPB1, WIPI1, SOHLH2, FZD1, PRTFDC1, CREBL2, OCIAD2, MKLN1, ZNF516, SCUBE2, TTC7A, ATG13, GNL1, CNTRL, ITGA9, GPC6, NLRC5, SSBP2, DZIP1, STAT5A, FSD1L, ATP5MK, DNAJC2, UGGT2, DMGDH, DST, SUSD1, TNFRSF21, MAN1A1, INO80E, NKAIN3, SYN2, TEK, AGMO, FIG4, ZNF14, CAPN2, EHMT2, SUPT20H, OSBPL6, STING1, ALCAM, PRPS1, JCAD, PKN3, CYP7B1, FAM107A, ARHGEF17, UBASH3B, ARMC8, PLOD1, BCL6, MEF2A, EFHD1, NCBP1, FRZB, PLCE1, NALF1, EPHA4, EIF2AK2, CAMSAP1, TUBB4B, COL1A1, MED6, ABCB6, CLDN5, DYRK1B, LRRTM4, PHLPP1, SF1, SERPINA3, SMCHD1, ALDH1L1, SLC48A1, NQO1, TSPAN14, FES, ATAD5, IQCK, ARHGAP32, CD248, PRKCH, CLEC7A, NEO1, TAF1, POLA2, DOCK1, MAMDC2, LRCH2, TM4SF1, CRYZ, ARHGAP25, PNISR, GUCY1A1, EVC, LMF1, TK2, FAM13C, SLC9B1, CCDC192, ZNF846, NRG3, NCOA3, DRC9, MAGED2, CREB5, WASF1, CNTNAP2, TRERF1, PKN1, EML4, SLC43A3, DOCK8, CDH6, JUP, SYT11, HMGN1, RCC1, COLGALT2, PC, CARD8, BPTF, PCDH1, CCNJL, CDK6, UPP2, SNX3, COX5A, TTC13, HSD17B14, SSX2IP, PTN, ME3, NTF3, PNPLA7, DOCK7, ASMTL, CD276, LAMB1, DYNC2H1, WDR47, PLCB4, ADA, TBC1D16, TBC1D12, NUDT13, CYP4V2, COTL1, IL27RA, NPNT, GPR173, PLSCR4, MON1B, AQP1, COXFA4L2, SERINC3, ITM2A, MTCL2, REV3L, ATP1A1, BLVRB, CORO6, CCDC14, FYN, ZNF154, FAAH2, EPDR1, LMX1B, ITGAE, KIAA1549L, NGF, OFD1, FGFR1, PKP4, CBLB, ADAMTS9, MYH6, KDM5D, ARID5B, HECTD4, LARP6, ZBTB37, INTS3, PNKD, FLRT1, UBAP1, CRISPLD1, SSH1, ALG13, PTPRT, DNAJC18, KCNIP1, TIMP3, COL16A1, DRC2, CASD1, TMEM45A, NOTCH2, MYO5A, COL24A1, MYO1D, LIMCH1, USP48, INPP4B, PHAF1, BANK1, HERPUD1, LGMN, VTN, IL1RAPL1, NHERF2, PTPN22, EDNRB, CAB39, RASSF4, SLC19A2, PELP1, RORA, ADAMTSL1, ADRA2B, FKBP15, LRP1, EFR3B, CMKLR1, NHSL2, MAP2K6, GORASP1, LIMS2, RALGPS2, PHC2, PDLIM7, MTSS1, ATP6V0E1, IL6R, ELK4, PPM1L, ARID4A, MYOF, WNK3, ANKS1A, CHST11, C1QTNF3, PUS10, CGGBP1, CCDC47, PNPLA8, CEP112, AMT, TMEM39A, CACNA2D3, PRDX6, REEP5, ERAP1, OSBPL10, DSCAML1, SLC22A23, ATOH8, HIVEP3, BRD10, ZNF441, ESR1, CCDC180, CASK, ZNF490, SEC31A, SPAG1, MEDAG, PEX3, IL17RA, B2M, DNAJC1, ZNF821, ARHGAP15, TMEM222, GRB14, REXO5, EMP3, ECSIT, SLC1A5, LCA5L, SUDS3, ARF1, IL6ST, LSM6, CDH19, SIN3B, KANK1, AIF1L, NABP1, TPM4, SANBR, CEP290, DIMT1, COPE, VPS37A, MARK3, SLCO2B1, PDCD1LG2, C3orf49, SMARCD3, POLD2, DHODH, DBT, ZEB2, BCAR3, GLS, TMED10, PAFAH2, SMARCAL1, ABHD5, LMO3, HS6ST1, ALG14, TM7SF3, PLXNB2, RTN4, TMEM44, ZNF213, DNAH11, MTRFR, NCR3LG1, CDC42BPB, FRMD3, UPP1, SENP7, CD200R1, FARP1, DPP6, UQCC5, LOC400499, ITPRIP, COL12A1, KLHL4, CKMT2, CBFA2T2, INTU, SCN3A, NECTIN1, ERCC5, SLC12A6, RFTN1, PDE7B, JADE1, THBD, TBC1D9, POSTN, PPIP5K2, ZNF318, TNFRSF14, SRGAP1, CDR2, TFPI, RIN2, MSH2, SLC4A7, SPCS2, ANKRD29, EIF3B, PPP1R12A, CALCRL, WARS2, BCL6B, ZC4H2, SMIM3, CNN3, ADAMTSL4, KLF9, NEGR1, IGF1, TMEM233, KIF3A, SMARCA5, TANK, AKR1C2, DIPK2A, LIN52, VEGFC, MPZL1, TSC22D1, LCAT, SP100, DARS2, BMX, MBD2, TM9SF1, PPIL1, COL21A1, FSIP1, ADGRA2, TCN2, ZHX2, FUS, DNAAF9, EHD4, CALR, CHSY3, PRMT7, GATAD2A, FANCL, CMTM8, IFI44, LEPR, HK2, PAK3, NDUFA6, TGIF2, GNG7, EFCAB13, GGT5, TMED5, BEST1, PTPRB, RETSAT, TESC, CSGALNACT2, IQCN, PRDM6, EFCAB11, AMZ1, RAD51C, SLC29A3, BLTP3B, GOLIM4, EPS15L1, MACROH2A1, HIPK3, PAICS, UFL1, SHISA9, ZMYM4, ARID3B, USP33, CEP89, TLR2, RAC1, L3HYPDH, PHLDB2, PHACTR3, MSH3, GCNT7, MAPK8, ECE1, CPM, ACOX3, AFAP1L2, QSER1, ARPC3, NRP2, BNIP3, DDX21, ANOS1, AKT3, DNHD1, PPTC7, PALS1, ZFP64, SNX14, DLC1, BBS2, ZNF682, ZC3H12B, MYO1C, CARHSP1, HDHD5, SLC9D1, PDE5A, NOD2, PKD2L2, TTC39C, DPEP2, TLL2, CCDC68, PHLDB1, LMCD1, RNF111, FGF13, MXRA5, PRR5L, DNMT3A, KRI1, TIGD7, EPHA3, VASP, CD47, FLT4, TAMM41, MBP, SLC16A3, FMN1, CD163L1, SAMD9L, FGD2, COL14A1, POMT1, NCAM2, PRICKLE1, ITPR2, BCL7C, ZNF540, GABARAPL1, CARMIL1, SLC9B2, CLEC2D, LCN6, ANGPTL1, GADD45B, IL12RB2, RIMKLB, CHIC2, PML, RABGEF1, RHPN2, SH2B3, TC2N, LPCAT2, APBA1, SLC25A25, FLRT2, CATSPERG, SV2C, LRRC2, SGTB, MARCO, AFAP1, PDE8A, GNA12, KGD4, SAMHD1, ABO, TXNDC9, JHY, NAV3, TRIM14, GARRE1, MTHFD2, BCL2L1, ITGB8, CEP120, WASF3, LNX1, DNM1, OSBPL7, FILIP1L, VRK2, BOC, CTSL, ARHGAP18, LRRC8D, TUT7, POLG2, UNC13B, LRRC17, OXSR1, BBS5, APOD, PPM1K, SNAI3, RGS12, PTBP3, BCL2, MTFR1, NOL4L, PIM1, ZC3H12C, REDIC1, SFXN2, EDN1, LRCH1, FHL5, SPTAN1, VAT1L, UGP2, CEP68, BZW1, NR3C1, RFNG, PNCK, CLMN, KIAA0319L, ACBD6, PDZRN3, RNF144B, PDE10A, HNRNPH1, SLIRP, NRL, WDR27, POLR3E, STAG1, ATP9A, COPG2, RREB1, YIF1B, PROCR, NT5C2, SOX4, CHST15, KANSL1L, H2AJ, HTT, VGLL4, CAP1, CAMKK1, ACKR3, C1orf198, HLA-C, SLC26A11, ELMO1, NAB1, EPOR, PRKD1, INPP5D, MCF2L, BTBD9, ETV6, CPPED1, GSN, POLA1, NBPF19, LOXL1, ELF4, GRXCR2, SAP30, SIPA1L1, BTBD10, ZFHX3, PPFIBP2, MOB3A, ZNF277, ZNF98, UBXN11, MOB3B, SLC44A5, CDH11, ARHGEF6, FMO2, ARHGAP21, NUDT5, KYAT1, HHAT, GNAI1, ENOSF1, DOCK5, RNF185, WNT5B, IL1R2, RAB3C, ENOX2, NCK1, RBFOX1, GSAP, ID1, SYTL1, ZBTB16, COX20, KATNAL2, LAPTM4A, TTC39B, SYNE1, C11orf58, TES, CRTC1, KALRN, PRELP, GRIK2, PPL, GNE, AOX1, ARGLU1, NBPF14, PTK2B, SHISA3, HTRA3, CUBN, HYAL4, ATP6V1D, PRDX4, NRDC, DNER, CRYL1, TRIM25, SLF2, BCL9L, CERCAM, TPM3, ABCA5, MAP2, DUSP5, TMEM179B, SLC2A13, SMC4, SWT1, FNDC5, MVB12B, CALCOCO2, SIRPB2, FNDC3B, NBEAL1, FABP5, CCL11, HMCN1, PPARG, RERGL, ASS1, MED21, RELL1, NDUFAB1, ZNF532, NFXL1, NOVA1, SMOC2, SRPX, CD53, GRPEL2, CCAR2, ACTN1, ACE2, DDB2, ARHGAP19, TPST2, TSHR, MRTFA, ANXA2, IMMT, ERRFI1, CCNH, ASIP, AGBL5, COG7, TTI2, P4HA3, RNF217, PTH1R, FOXP1, USP36, CSF1, CUX1, FRMD8, C1QB, SEC11A, ERI2, TNFRSF19, ZNF189, DNAH14, EMG1, ERP44, JADE2, ZNF250, TP53BP1, ARHGEF9, POGK, CCT3, DIAPH3, PPIP5K1, KCNE1, CRAMP1, SCFD2, ADAMTS5, PIGU, ACSM1, ANKRD36B, NIBAN1, ADPRH, IFIT3, MCAM, SRGAP3, VSTM4, PPM1F, ELAPOR2, ADGRL3, CSDC2, PLXDC2, LRIG1, ME2, PRKAR1B, SLC2A4RG, CD109, PLEKHA1, CLMB, RDX, WT1, RNF157, PLA2G5, GOLGA6L4, RNF220, SOBP, CEP128, LRP4, NHSL1, CYLD, SULT1B1, CMSS1, STPG4, USP9X, ESR2, ADAM19, NFKB2, SNRK, KDM2B, PGD, SLC25A18, THOC7, DCN, ARPC1B, TAF4B, PRSS23, SMARCA1, SPARCL1, RTRAF, TMEM39B, ZFP82, MYO7B, GOLM1, NNMT, ERN1, HIBADH, SLC1A1, CBL, TVP23A, CEP78, CPSF6, FBXL5, SLC45A4, RNF180, SNAP23, APBB1IP, TLE2, AKAP7, NME9, SFI1, CCDC125, SLC47A1, TMEM178B, KIAA1328, AGAP1, GNA14, AKNAD1, CYGB, CAMK2G, GPHN, MAP3K6, VGLL3, SOAT1, ARHGAP31, PRMT2, HS2ST1, CAB39L, TRAF5, MANEA, POP1, THBS1, TMEM108, GPCPD1, CTSA, HTATIP2, SCARF2, PRRT2, C5AR1, MUSK, DYNLT2B, BNIP3L, GBP2, KLHL5, PDXDC1, TTC28, BACH1, ADH1B, FLI1, CARD6, ZFP90, SSH2, ASTN2, FBXL7, SPC25, EYA2, SYNE3, ENO1, KCNB1, TNFRSF1A, ERP29, SPRY1, IL34, ASB18, RCN1, BCKDHB, RSL1D1, EMC10, CYTH3, STK17A, SPAAR, RARRES1, CALD1, ASPN, DIP2A, LAMA4, DNAAF4, ADGRD1, PEAK1, RAB7B, POLR1A, CCDC88A, NPHP3, DCUN1D4, RIPOR3, GLI3, RAP2C, RNF175, RHOBTB1, SPDYE5, LILRA6, SH3PXD2B, PTP4A2, GUF1, BICC1, M6PR, USP53, GRIK1, AKAP19, BLM, PTX3, TSHZ1, CPNE4, SPSB4, EDDM13, ZNF346, ANKS3, EPC2, RHBDD3, NBPF1, FMNL2, FCN3, MAN1B1, PPCDC, TSPAN31, CCDC3, LTBP3, UBAC2, FABP4, MEAF6, EFNB1, AHCYL1, ZNF236, SERPINE3, CPQ, HLA-DMB, CC2D1B, DENND2B, CYB5A, CBR4, ARK2C, RPH3AL, TTC14, ANKRD10, UCHL3, GBE1, CLASP1, ARMC9, CPXM2, FAM111A, AFF3, GPR155, SMYD1, NAGLU, RPA1, FBXW11, BCL2L11, RGL1, RECK, C1RL, TM6SF1, HSPA12A, ERMARD, JAM3, RASA2, SPATA1, EIF4G3, TMED2, NMT1, C1R, CTNNBIP1, STON2, LRP6, C2orf92, BBS9, LAMC2, PKD2, SIPA1L2, HVCN1, ANPEP, MYLK, DRC11, NCK2, ASPA, TMEM53, TET1, DGKB, LDLRAD3, RCBTB2, GUCY1A2, YAF2, NUF2, EEA1, GIMAP1, C1QC, CD58, IL20RA, NLGN4Y, EHD1, STK38L, AGFG1, PRTG, TNFRSF25, HAPLN1, SPATA6, MRGPRF, FNDC1, SLC16A4, TENM4, SNED1, SSR2, VSIR, VIT, SLC12A9, ADGRG2, CHD6, PRDM1, TMX1, PHACTR4, EPB41L1, VASN, LPP, NRXN1, PTBP2, ANGPT2, CFD, RUNX2, BAG2, PFDN1, SPTLC2, FAR2, LOXHD1, VPS13A, CD38, PPP1R17, DIRAS1, SAT1, EXD3, TMT1A, CD59, THUMPD1, LEO1, TICAM1, SRPK2, GCLM, DIAPH2, TMEM132B, FSAF1, HERC6, PDE4D, PDE3B, CSNK1G2, CACNB4, SYNE2, GNPDA1, FBXO38, BLCAP, ANKRD36C, PARVG, C3, TACC3, LRRCC1, HIP1, LEF1, PLAAT3, GLYATL2, ADAMTS14, TTF2, FAT4, PLA2R1, MAML2, CDKL5, IL4R, NOTCH3, IP6K1, MAOA, ITGB2, ADAMTS2, UBA6, TVP23C, RHOQ, NPAS2, MICOS10, PTCH2, TRIM56, TMEM231, SH3KBP1, FEZ1, AZI2, OSMR, CREM, LCN10, ARL13B, NKTR, PHACTR2, SLC6A1, MOCS1, ZMAT1, TM7SF2, TTC7B, PIK3R5, EBF2, RGL2, GAS7, VCAN, MCU, CPLANE1, PPIB, ACVR1B, IL18R1, CMKLR2, ACSM6, SPEF2, CCDC102B, SEZ6L, WDR41, PPWD1, SLCO2A1, SYNPO, AMMECR1, SLC26A5, AP2S1, ZNF366, ZDHHC20, TMEM87B, HEATR6, ZNF730, SAMD12, RUVBL1, MTMR1, NTRK3, PPFIBP1, COL4A4, TGFBR2, CORO2B, SLAIN2, MTM1, ZNF789, MEGF11, AGAP3, TMEM243, CCDC196, SYCP2L, GCC2, CTPS1, CCDC149, SCARA5, NRG1, TTPAL, CD63, P3H3, TXNDC16, GATAD1, ZBTB7C, DYRK2, ERCC4, KCNH8, E2F3, PLD5, KAZN, HEXB, HMGB1, MEOX2, AK9, NMD3, IL18, IFITM3, MLXIPL, C1QA, MAP2K5, FRMD4B, MYEF2, HS3ST2, RNASE4, GOT1, FSTL3, MTA3, DGKD, IL1RAPL2, SNRPE, APOL3, SNW1, TNS2, ZNF17, ADAMTS12, SELENOS, HMGCLL1, A2M, NIBAN2, TFE3, ERGIC1, IQGAP1, ZNF365, MYO1F, BCAT2, PCBP3, GATA6, IL15, MPV17L, DTX4, RIC1, RASSF1, ADAMTS17, STXBP2, MFGE8, ZNF630, CEBPZ, CAPN3, MAFF, KLHL21, KLHDC1, VTI1A, PLXDC1, IFT52, SYN3, ANKRD36, ARHGAP10, CIP2A, STAM, SEMA4B, KCNJ8, CIITA, JOSD1, HRH2, CYP4X1, SHMT1, RAB40B, TTC12, PROS1, MAFG, SHLD2, SUCO, NUFIP2, MAP3K8, VEGFD, SERPINF1, RYR3, EFNA1, GASK1B, PHF12, NIN, REV1, INSYN2A, PAM16, NDRG1, ZNF235, FGD5, RPGR, TMEM178A, TRAPPC12, TIMM10B, ESRRA, PRR5, TMEM8B, ZNF160, CAMK2B, CPNE8, SGIP1, POGZ, AHNAK, INSR, PDE1C, LYSMD3, KCNAB2, EBF1, PTGR1, SPINT2, IRAK3, ENPP2, PKIG, AFAP1L1, TAB3, GNB4, TSPAN5, COQ10A, KLHL28, PLD2, OXNAD1, DCLK2, ZNF521, SMO, VEPH1, SMC5, SPOCK1, VPS13C, NAALADL2, ACTR3, CDC42EP4, TJP1, NEURL1B, TTC8, KCNMB4, CDH8, ZBTB4, NLGN4X, SRPX2, KCNN3, EFCC1, EML1, WDR19, EXT1, NAMPT, FAIM2, CSRNP3, ATP6V0A1, PIGN, B3GNT5, ZNF559, STX16, RAPGEF5, RUNX1, C1orf162, KIFC3, SLC9A7, WDR26, LMAN1, PROM1, DAAM2, SEPTIN6, KMT2E, IDE, FBXO42, EGFLAM, PLEKHG5, PIGF, TNS3, CSF1R, ALMS1, TG, SORL1, ACVRL1, SRA1, TMEM255B, ARHGAP22, DARS1, CIRBP, TTC19, RAB8B, TRIP10, SCRG1, SVIL, CARNS1, MITF, SHE, GPR135, CASP7, GLIS1, ST6GAL1, NAA11, ANO1, PAWR, CDK5RAP2, SNCAIP, ZNF404, ELF2, EDIL3, JAML, N4BP2L1, TNS1, BTBD8, RARS2, IFFO2, RPP38, PDE4B, CGNL1, THRB, PHLPP2, CRIM1, ACAP3, CHST9, CCDC171, NEK3, CCN5, ATP2B1, HLA-DRB1, DTNB, SEC14L2, FMNL1, LRSAM1, PLK2, COL4A2, IFT25, ANKRD6, GNAO1, ARHGEF7, MCFD2, CHODL, OVCH1, DEPP1, PID1, TMEM43, INSYN2B, VPS41, CLVS1, SERPING1, CD300LG, ITGA5, CAMK2A, PIR, UFM1, ENG, DYNC2LI1, MKRN2OS, NINL, TMBIM1, EIF4A1, IRAG2, SNTB1, FIZ1, HAVCR2, PCED1B, PPP1R11, TSPAN32, LONRF3, TBCD, FBN1, ITIH5, ANGEL1, ADIPOR2, CNST, MRPS15, CYP4B1, GARNL3, PNO1, FGF7, SPG21, SEMA4C, TEX2, HMOX2, ABCA3, FMO4, RUFY2, WRN, AGTR1, TMEM150C, DHTKD1, CMTM7, KIF13A, CD72, SMAD3, SLC39A11, SLC25A37, ZNF565, FGF14, ADCY4, CNIH4, CABP1, COL5A3, RGL3, FRMD4A, GM2A, NCOA7, CCDC148, CD164, EFCAB6, CD36, THBS4, RAB11A, BCKDHA, RELB, ZBTB46, NPTN, CD163, LAMA3, SPATA21, SLC44A1, HIPK2, DCLK1, MAP1LC3A, CCDC191, TCF7, GRK5, KCTD8, SYNJ2, AK5, DUSP16, GRAMD2B, PLEKHG1, XKR4, ZNF433, RGS17, SHB, ANKUB1, BLTP1, MRPS25, UACA, PLAGL1, MDFIC, TLR4, KIAA1671, AKR1C3, NUDT4, DLST, SLC16A12, CYP4Z1, PPP2R3C, DLL1, MAFK, ALDH5A1, EDNRA, PCSK2, SMARCC1, RANBP3, RAB10, SLC38A7, TBC1D22A, SLC8A1, CCDC93, DOP1B, RHBDF2, FXYD6, FAXDC2, ABCC1, AZIN2, TMEM204, MN1, PPFIA2, FGR, RNF168, POLR1C, RASAL2, SLC9A8, CBX7, IL10RB, ST3GAL5, PLEKHM1, LRRC8B, TTLL3, RUNX1T1, NFE2L2, MACF1, PAGR1, ARMC2, SPIN1, LCP1, MOSMO, ARHGEF28, SCAMP1, SDC2, HGF, CRLS1, MATN2, NFIC, RASSF2, TGFBR3, WSB1, UQCR11, CNBD1, PLA2G4A, ENC1, LDLRAD4, TRIM33, LRMDA, BHLHE40, PCOLCE, DYNC2I1, ZNF207, CARS1, PLBD2, NMRK2, MYDGF, FAM174B, TECPR1, IFI44L, TANC2, DNAJC13, SERBP1, TPO, BPHL, INTS6, ARHGAP42, SLA, IPMK, PPP1R3B, FAP, TAF1D, SYTL4, MRPL3, L3MBTL1, SLC60A2, NREP, RANBP17, SEC16B, CDK14, CLIP4, LIMK2, VSIG4, FAM78B, ACACB, TMCC3, CREB3L1, RNF13, ANXA3, SLC36A1, FREM1, FCF1, ARHGAP1, LRRC4, NDUFB9, SLC38A6, MDM2, NRK, SAR1B, SCAI, ARL15, TOP6BL, DOCK10, VASH2, PTPRG, BMPR2, FMNL3, MAML3, APOL1, LGALS3, DIP2C, SLC39A8, RGS11, PLOD3, TRPC6, GLRX, ITGAM, CELF2, PLA2G4C, LAMC1, TSKU, MNMIP1, UNC5B, CATSPER2, FKRP, TLDC2, GDAP1L1, SHROOM4, MEGF9, CRPPA, PSMA3, GALM, DZIP3, FNBP1, GSDMB, LYRM9, GMFB, NSD2, GPR137C, KANK2, PODN, TNFSF13B, PITPNC1, S1PR3, TINAGL1, GPX3, GABRE, GNAQ, CD302, PRDM2, SMARCD2, CTSC, SCN11A, NKAIN2, EGLN3, OGDH, SLC25A24, RAI2, CFAP54, TMEM134, SCD5, LIFR, SFPQ, MPDZ, KLHL26, CHRNA7, RBPJ, NTN4, SASH1, EDA, REPS1, PXK, MYBL1, TXNRD1, RASIP1, PLEKHA6, USP11, HK1, ZNF736, MED14, RABEPK, PALD1, FOXN3, TPK1, ZNF600, HEPH, SPTLC3, MYO1E, PCNX2, FAM114A2, ALPL, TRIM5, RBM25, PUS7, CCDC12, P2RX7, ABHD17B, TGFB3, LPAR6, PCSK6, RBMS3, KLHL13, SPARC, DOCK6, KIAA0040, BACH2, PDE4C, KCNS3, RAP1GDS1, ATXN1, PREP, CRACD, APCDD1

Column: NIHMS1878882-supplement-13.xlsx-Sheet1-Supplemental_Table_8_ICM_vs_NF_endothelial_cells_differential_gene_expression_related_to_Figure_3; NIHMS1878882-supplement-13.xlsx-Sheet1-Unnamed_1
Caption: with NF we examined the top differentially regulated genes from each subcluster (Figure 3; **Table S8**)
Genes (382): COL4A1, SFMBT2, ZNF3, ITPR1, GPIHBP1, A2M, NARS2, GIMAP8, PDE4D, AIF1L, RCAN3, MEGF11, PLA2G6, ERN1, PTGIS, KIAA1549, ARHGEF28, SPATA6L, WWTR1, CCNT1, PIP5K1C, GALNT15, SFPQ, WT1, P2RY8, TPST2, AKT3, RASGRP3, ZNF30, NOCT, PPARG, NCOA3, OVCH1, ZNF331, TMEM233, RAMP3, DOCK1, SPTLC2, NPTN, NCOA7, SLCO2A1, PLAUR, EMCN, SMCHD1, LIMS2, CYP4X1, SHE, BTNL9, GRPEL2, TM6SF1, SMAD6, BCL6B, DOCK6, RCOR1, FMO2, RBM39, SNTG2, MYO1E, IFT140, TMEM184B, OXNAD1, MCF2L, TBX3, GPR17, MAP3K8, USP9X, EHD1, TANC2, NAV3, ABCB1, CLDN5, CSNK1E, DST, CD300LG, TGFBR2, IFNGR1, ITPR2, SMC5, EHD4, OSBPL10, LOXHD1, NAV2, MYO1C, SLCO4A1, PLEKHG1, TRIM25, SYNE1, PLSCR4, KANK2, DOCK4, RNF144B, NDRG1, CREB5, CD36, MFSD6, ANXA3, MYO7B, SPC25, SLC12A6, LSM6, MEF2C, MAMDC2, CASD1, SLC16A14, PRKD1, DACH1, WWC2, ATP1A1, MYH10, ANGEL1, CAV1, RORA, JAM3, FOXN3, PPP1R16B, AFF1, ZBTB46, AGGF1, RAD51B, SNTB1, EGFR, PRKD2, CHIC2, SYNE2, OSBPL2, ADD1, NEURL1B, PRELID2, AHCTF1, FABP5, ADCY4, ARHGEF7, ADGRF5, DHRS3, EML1, RPGR, AVL9, MCTP1, LIFR, SPARCL1, ARHGAP31, HSP90B1, PDE8A, ZNF160, WIPF3, RNF220, SCAMP1, SLC4A7, RAPGEF5, RFTN1, EPHA4, TSHZ1, KANTR, CLN5, ZNF521, SUCO, VSIR, EML4, GSN, RPA3, IFI44L, FGFR1, ZNF366, LPP, GFOD1, TINAGL1, MMRN1, ADAMTSL1, DISC1, MAP3K6, MAP2, LAMA4, INSR, XAF1, PARVB, DGKD, DGKH, ATF7IP2, PHF20, KSR1, TLE1, GBE1, AFAP1L1, MTREX, PCSK5, RUNDC3B, EMP2, HIP1, PRAG1, GBP2, ITGA5, MCAM, FYN, IFFO2, GGT5, SLC7A14, CLVS1, RNF125, PLA2G5, SPATA1, HIF3A, ARL15, CD109, SULF2, CHST15, FMNL3, LIMK2, EFNB1, ATP6V1D, FGD4, ELF2, TBCD, RAB3C, OSMR, PREX1, CD58, RASGRF2, PTPRG, AFF4, SREBF2, TMTC1, CLIC5, UACA, WNK3, RAPGEF3, KMT2E, POC1B, SLC35D4, MFHAS1, TLL1, CXCL2, BHLHE40, NAMPT, CYRIA, B2M, SMAD3, ETV6, FCN3, ENG, RASAL2, PKHD1L1, B4GALT5, SPAAR, SH2B3, CBL, RGS12, CABP1, JARID2, FOXO3, NRP2, IFI44, LCN10, LAMB1, PER1, ASS1, CMTM8, ATOH8, HIPK3, SRGAP1, IQCJ-SCHIP1, SERINC5, CD59, PAPSS1, CPQ, TEX2, CCDC68, IP6K2, PRSS23, SMAD9, AKAP19, DPYSL2, KLF6, PTPRB, JUP, DUSP5, ARHGAP28, CCDC3, F8, FABP4, VEGFC, NUCB2, SF1, SUSD6, SMAD7, PCDH1, APOLD1, SH3PXD2A, TMOD3, CALCRL, LRP6, CREM, FUS, TNS1, MSN, RBP7, RAC1, NCOR2, CYSTM1, SYTL1, SMARCC1, CDC42BPB, ESR2, FRMD8, RNF122, XPNPEP1, KIAA1217, UNC13B, RB1, BMPR2, NHERF2, LNX1, UTP4, PLXNA4, TPO, TPM4, SEMA4C, RDX, COL4A2, HMCN1, CLEC2D, NCALD, FKBP1A, VASP, TSPAN5, RAI14, FRMD3, DYSF, WDR47, SYBU, INPP5D, MYOF, ENOSF1, RUNX1T1, CYYR1, NLRC5, SASH1, ASMTL, B3GNT5, SMIM9, ZNF710, MAFF, RIN2, RASIP1, ST6GALNAC3, PPM1F, RASSF1, FBN1, HNRNPC, CPNE8, SORBS3, LCN6, ERGIC1, SLC45A4, NMT2, PREX2, ANKRD36, SPNS2, BCL2L1, NDST1, PPP3CC, PALS1, EXOC6B, CFLAR, HSD17B11, DLL1, CYP4Z1, VAV2, CPSF6, SNX25, SNRK, LDLRAD3, EFNB2, FLRT2, RPP38, ITGA9, TIE1, ZNF251, PIK3C2A, GSAP, ANKUB1, IL6ST, MYO1D

Column: NIHMS1878882-supplement-2.xlsx-Sheet1-Supplemental_Table_9_Correlation_of_snRNAseq_data_to_proteomics_data
Caption: of genes that were significantly changed in both datasets (n = 41) (Figures S6A–S6C; **Table S9**)
Genes (515): UQCC1, WARS2, PPIB, CA2, ARHGEF7, TMEM65, MFAP4, GNB4, STK38L, GPT, SH3KBP1, PCCA, GSR, FABP4, IDE, PLXDC2, ATP1A3, C1QB, MYDGF, SYNPO, RPN1, COX17, ATP1B1, PDK4, METAP2, MYOF, PRKAA1, RSU1, PSMA3, COL1A1, A2M, RAB10, C6orf136, ACACB, HPRT1, TBCA, SOD2, BGN, MAVS, MYH7, C1S, PTGR3, ACSL3, DES, UQCR11, EPDR1, B2M, PIR, PPP1R13L, PPP1R12C, BAG2, LUM, SETDB1, COL14A1, SYNE1, MYLK, CD163, GNG7, SIAE, DHX9, RANBP3, ATP1A2, RAB12, DARS1, CAMK2B, EEA1, DBT, EIF4A1, PDIA3, PRKACA, SGCB, ABCB7, NDUFA6, COTL1, BCAT2, CYGB, CRYL1, SCAMP1, NID1, COPS4, PSMA1, REEP5, SMYD1, NPTN, APOBEC2, HSP90AA1, MYO1D, CBR4, LCP1, KANK2, HSPA5, CYC1, ACSF2, CD47, PACS1, EIF3B, PPTC7, ARHGAP1, TSPAN14, APOB, TMED2, TRIP10, SNX3, TPT1, SLC16A1, MFGE8, IGF2R, LAMA2, PDLIM1, MRPL3, PRKCSH, DDX3Y, UBA6, SH3RF2, RRAS2, MTPN, PFKM, SVIL, COPE, NHERF2, LAMC1, SNAP23, EFHD1, GANAB, PHYKPL, MCAM, SPTAN1, CYB5B, LAP3, SLC25A13, BZW2, KAZN, DLST, ENO1, MYO1C, HLA-C, ACSL1, PFDN1, NENF, VAMP3, PPM1F, ECSIT, IPO7, ACSS1, VTN, COPB1, NDRG4, GPHN, C3, NES, TMEM11, MYL9, MSN, GLS, CD109, CYB5A, RCN1, MGST1, AGFG1, XPNPEP1, CLASP1, MLYCD, NMT1, SCCPDH, LAMB1, LMAN2, SF1, HIBADH, RHOQ, EPS15L1, G6PD, CYRIB, ERP44, PAICS, CRYZ, CFD, GMFB, SMTN, MAP1LC3A, FAH, AP2A1, CHST9, TIMM21, GATM, APOE, BLVRB, CLTA, AHNAK, CNN3, MACROD1, OXSR1, PSMC1, EPRS1, NDUFB9, MAP4, SEC13, PREP, DHTKD1, ALDH1L1, SERPINF1, NSUN2, AHCY, EHD1, NUCB2, HNRNPH3, BCKDHB, RAP1GDS1, ACAD9, TALDO1, CORO1C, FKBP5, ITGA1, COPG1, SEC31A, KATNAL2, NUBPL, NPEPPS, LSM8, IMMT, DNAJC5, CLTB, SCAMP3, SUCLA2, PCCB, NAGK, ERAP1, SRM, TM7SF2, MMP24, TMX1, HNRNPLL, PLIN2, BPHL, TMT1A, FABP5, C1R, TSLIG3B, PRPS1, PML, PVR, EHD4, ENG, VCAN, VAT1L, DARS2, FHL1, FBN1, P4HB, PSMA6, ACTN4, C1QC, SLIRP, TOM1L2, UFL1, GBP2, STAM, MPI, MDH1, VPS37A, BSG, CTSB, COQ3, SAA1, CYBRD1, CP, M6PR, SND1, HEXB, DPYSL3, CCT8, HLA-DRB1, RTN4, AZGP1, CFH, ACTN1, RFTN1, GSN, SFPQ, SERPING1, LGALS3, DCN, HIBCH, HNRNPC, VCL, DDRGK1, PYGM, SURF4, UFM1, LETM1, PPIL1, HSPA12A, ADD1, TMEM43, COL18A1, ANP32A, PROS1, ANXA4, CIRBP, GOT1, EHD3, TPM3, KGD4, ANKRD1, ERP29, TECR, EML1, PRDX6, COXFA4, SORBS1, ANKS1A, LMCD1, FKBP1A, ATP1A1, USO1, COPS8, ERGIC1, DDAH1, OGDH, FUS, CRK, TJP1, LMAN1, MRPS34, STAT3, TGM2, TIMM44, SNRPE, GRB2, TGFBI, ALDH5A1, VSIG4, ATP2A2, INPP4B, FBLN5, NDUFAB1, SEC23A, RTN4IP1, MAP2K1, GGT5, NCEH1, LIMK2, NQO1, RBP4, LYRM7, CISD2, UGP2, TTC38, SERPIND1, PRDX4, CKMT2, GIMAP1, VPS13C, ALDH4A1, TF, CA3, ADSS1, GALM, BCS1L, ITIH2, RAB6A, VIM, GM2A, HSDL2, NT5C2, GPX3, CAST, ITIH4, MRPS6, KMT2A, PSMC4, MRPS25, RARS1, ACTC1, COX20, APOD, PTGR1, AKR1A1, DDAH2, UCHL3, TPM4, BCKDHA, HMOX2, AMT, HSPH1, PPM1K, BCAM, CAP1, CAB39, CAPN2, TPM2, SAMHD1, USP9X, ADH5, NPEPL1, ACTR3, ITGA5, LTBP2, ELANE, RER1, RAC1, SERPINA3, NUCLEOLIN, ASMTL, TINAGL1, SERPINF2, TMED10, NDRG1, ESD, AKR1C3, SUN2, HNRNPA0, TES, TXNRD1, RASIP1, STK39, RUVBL1, CALR, CTSL, AKR1C1, PRELP, THBS4, PGD, DHODH, RPA3, IQGAP1, AEBP1, LAMP1, MRPS35, IFIT3, MAOA, SLC27A6, PALLD, RAD23B, CAV1, SLC25A3, NAMPT, SOD3, TUBA1A, EXOC7, HNRNPH1, NSFL1C, PIN1, PNKD, CARHSP1, ARPC1B, SAR1B, CA1, CD59, POSTN, PKIG, GLRX, RDX, COQ10A, HK1, SYNM, AP2S1, CCT3, TIMM8A, KPNA3, LCLAT1, COX5A, MYH11, CPPED1, JUP, ME2, EIF4G1, ACSS3, NDRG2, SGCE, LGMN, SYNPO2L, PGAM5, FUNDC2, OPLAH, EFEMP1, CCAR2, RETSAT, ARPC3, ETFDH, LMNA, LRP1, ARL8A, SYNE2, PGM5, SLC25A24, PTER, ATL3, NDUFAF2, COPB2, PLIN5, PDE1C, SH3GLB2, HAPLN1, HMGB1, VASP, L2HGDH, PAWR, AKR1C2, FXYD1, DCPH1, NUDT4, NAP1L4, BCL2L13, DHRS7, LDHB, ANXA3, TIMP1, SRPRB, PGAM1, SERBP1, ME3, PERM1, ASS1, EIF2S2, GNAO1
